Paper: PMC12657629
Source: Rummagene, which extracts columns of genes from supplementary tables. Genes are given as human symbols even where the study used another organism, and not in the table's order.

Column: MCO2-6-e70506-s001.xlsx-Table_S12-Table_S12_Stroke_related_genes_AND_Diabetes_related_genes_AND_Hypertension_related_genes_AND_Obesity_related_genes_Disease_genes
Genes (2365): A2M, ABCA1, ABCA3, ABCA4, ABCB1, ABCB11, ABCB4, ABCB7, ABCC1, ABCC2, ABCC3, ABCC4, ABCC6, ABCC8, ABCC9, ABCG1, ABCG2, ABCG5, ABCG8, ABHD5, ABL1, ACAA2, ACACA, ACACB, ACAD8, ACAD9, ACADM, ACADS, ACADSB, ACADVL, ACAN, ACAT1, ACAT2, ACD, ACE, ACE2, ACHE, ACLY, ACO1, ACOX1, ACP1, ACP5, ACSL1, ACSL4, ACTB, ACTC1, ACTG1, ACTN1, ACTN2, ACTN4, ACVR1, ACVR2A, ACVRL1, ADA, ADAM10, ADAM12, ADAM17, ADAMTS13, ADAMTS4, ADAMTS5, ADAMTSL1, ADAR, ADARB1, ADCY1, ADCY10, ADCY2, ADCY3, ADCY5, ADCYAP1, ADD1, ADGRG6, ADH1B, ADH7, ADIPOQ, ADIPOR1, ADIPOR2, ADK, ADM, ADORA1, ADORA2A, ADORA2B, ADORA3, ADRA1A, ADRA1B, ADRA2A, ADRA2B, ADRA2C, ADRB1, ADRB2, ADRB3, ADSL, AFF2, AFP, AGA, AGER, AGK, AGO2, AGPAT2, AGT, AGTR1, AGTR2, AGXT, AHCY, AHI1, AHR, AHSG, AIFM1, AIP, AIRE, AKR1A1, AKR1B1, AKR1C2, AKR1C3, AKT1, AKT2, AKT3, ALB, ALDH1A1, ALDH1A2, ALDH2, ALDH5A1, ALDH7A1, ALDH9A1, ALG2, ALOX12, ALOX15, ALOX15B, ALOX5, ALOX5AP, ALPL, AMBP, AMH, AMPD1, AMPH, ANGPT1, ANGPT2, ANGPTL3, ANGPTL4, ANK1, ANK2, ANK3, ANO1, ANPEP, ANXA1, ANXA2, ANXA5, AOC3, AP3D1, APC, APCS, APLNR, APOA1, APOA2, APOA4, APOA5, APOB, APOC2, APOC3, APOD, APOE, APOH, APOL1, APP, APRT, AQP1, AQP2, AQP3, AQP7, AQP9, AR, ARF4, ARG1, ARG2, ARHGEF1, ARNT, ARNT2, ARRB1, ARRB2, ASAH1, ASCL1, ASL, ASPH, ASS1, ASXL1, ATF2, ATF4, ATF6, ATG5, ATL1, ATM, ATP10A, ATP12A, ATP1A1, ATP1A2, ATP1A3, ATP2A3, ATP2B1, ATP2B3, ATP5F1A, ATP6AP2, ATP7B, ATRX, ATXN1, ATXN2, ATXN3, ATXN7, AURKB, AUTS2, AVP, AVPR1A, AVPR1B, AVPR2, AXL, AZGP1, B2M, BACE1, BACH2, BAD, BAG3, BAMBI, BAX, BBS2, BBS4, BCAT1, BCHE, BCKDHB, BCL11A, BCL2, BCL2A1, BCL2L1, BCL2L11, BCR, BDKRB2, BDNF, BECN1, BGN, BHMT, BIN1, BIRC5, BLK, BLM, BLVRB, BMAL1, BMP1, BMP2, BMP4, BMP6, BMP7, BMPR1A, BMPR1B, BMPR2, BPGM, BPI, BRAF, BRCA1, BRCA2, BRD4, BSCL2, BSG, BSND, BTD, BTK, C1R, C3, C3AR1, C4A, C5, C5AR1, CA1, CA14, CA2, CA3, CA4, CA5A, CA6, CA8, CA9, CACNA1A, CACNA1B, CACNA1C, CACNA1D, CACNA1F, CACNA1G, CACNA1H, CACNA1I, CACNA1S, CACNA2D1, CACNB2, CADM1, CALB1, CALCA, CALCR, CALCRL, CALM3, CALR, CAMK1D, CAMK2A, CANT1, CANX, CAPN2, CAPN3, CAPN5, CARD14, CARD9, CARM1, CASP1, CASP3, CASP8, CASP9, CASR, CAST, CAT, CAV1, CAV2, CAV3, CAVIN1, CBL, CBR1, CBS, CCK, CCKAR, CCL11, CCL2, CCL20, CCL3, CCL4, CCL5, CCL7, CCN2, CCNA2, CCNB1, CCND1, CCND2, CCNH, CCR1, CCR2, CCR3, CCR4, CCR5, CCR6, CCR7, CCT5, CD14, CD163, CD19, CD2, CD209, CD226, CD247, CD27, CD274, CD28, CD2AP, CD34, CD36, CD38, CD4, CD40, CD40LG, CD44, CD46, CD47, CD55, CD58, CD59, CD63, CD69, CD79A, CD80, CD84, CD86, CD8A, CD9, CDC42, CDH1, CDH13, CDH2, CDH23, CDH5, CDIPT, CDK2, CDK4, CDK5, CDK5R1, CDK6, CDK8, CDKL5, CDKN1A, CDKN1B, CDKN1C, CDKN2A, CDKN2B, CDKN2C, CDKN3, CEBPA, CEBPB, CEL, CELA2A, CELF2, CELSR2, CENPF, CEP164, CEP290, CES1, CES2, CETP, CFB, CFD, CFH, CFI, CFL1, CFL2, CFLAR, CFTR, CGA, CHAT, CHD4, CHD7, CHD8, CHEK1, CHEK2, CHGA, CHI3L1, CHIT1, CHKA, CHKB, CHRM2, CHRNA1, CHRNA3, CHRNA4, CHRNA5, CHRNA7, CHRNB1, CHRND, CHRNE, CHRNG, CHUK, CIITA, CISH, CITED2, CKB, CKM, CKMT2, CLCN1, CLCN2, CLCNKB, CLDN1, CLDN4, CLEC7A, CLN3, CLOCK, CLU, CMA1, CNBP, CNP, CNR1, CNR2, CNTF, CNTN4, CNTNAP2, COL11A1, COL18A1, COL1A1, COL1A2, COL2A1, COL3A1, COL4A1, COL4A2, COL4A3, COL4A4, COL4A5, COL4A6, COL5A1, COL5A2, COL6A1, COL6A2, COL6A3, COMP, COMT, COQ2, COQ6, COQ8A, COQ9, CORIN, COX10, COX15, COX4I1, COX5A, CP, CPB2, CPE, CPOX, CPS1, CPT1A, CPT1B, CPT2, CR1, CRB2, CRBN, CREB1, CREBBP, CRELD1, CRH, CRHBP, CRHR1, CRHR2, CRKL, CRP, CRY1, CS, CSF1, CSF1R, CSF2, CSF3, CSF3R, CSK, CSNK1D, CSNK1E, CSNK2A1, CST3, CTBP1, CTCF, CTH, CTLA4, CTNNA1, CTNNA2, CTNNA3, CTNNB1, CTSB, CTSD, CTSK, CTSL, CTSS, CTTN, CUBN, CUL3, CUL4A, CX3CL1, CX3CR1, CXCL1, CXCL10, CXCL11, CXCL12, CXCL8, CXCR1, CXCR3, CXCR4, CXCR5, CYB5A, CYBA, CYBB, CYCS, CYLD, CYP11A1, CYP11B1, CYP11B2, CYP17A1, CYP19A1, CYP1A1, CYP1A2, CYP1B1, CYP21A2, CYP24A1, CYP27A1, CYP27B1, CYP2A6, CYP2B6, CYP2C19, CYP2C8, CYP2C9, CYP2D6, CYP2E1, CYP2R1, CYP3A4, CYP3A5, CYP46A1, CYP4F2, CYP51A1, CYP7A1, CYSLTR2, DAB1, DAG1, DAO, DAPK1, DARS2, DAXX, DBH, DCC, DCLRE1C, DCN, DCTN1, DDAH1, DDC, DDIT3, DDOST, DDX3X, DEK, DEPDC5, DES, DGAT1, DGKE, DGUOK, DHFR, DHX38, DHX9, DIABLO, DIAPH1, DICER1, DISC1, DKK1, DLD, DLG4, DLGAP1, DLK1, DLL4, DLST, DMD, DMPK, DNAH11, DNAJB1, DNAJC6, DNM1L, DNM3, DNMT1, DNMT3A, DNMT3B, DOCK8, DPP10, DPP4, DPP9, DPYD, DPYSL2, DRD1, DRD2, DRD3, DRD4, DRD5, DROSHA, DSG2, DSP, DST, DSTYK, DTNBP1, DUSP1, DUSP6, DVL1, DVL2, DYNC1H1, DYNLL1, DYRK1A, DYRK1B, DYSF, E2F1, E2F3, E2F4, ECE1, EDA, EDAR, EDEM1, EDN1, EDN3, EDNRA, EDNRB, EFEMP2, EFHC1, EFNB2, EGF, EGFR, EGLN1, EGR1, EGR2, EHMT1, EHMT2, EIF2AK2, EIF2AK3, EIF2AK4, EIF2B2, EIF2B4, EIF2B5, EIF2S1, EIF4A2, EIF4E, EIF4G1, ELANE, ELK1, ELN, ELOC, ELP1, EMD, EMP2, EMX2, ENG, ENO1, ENO2, ENPEP, ENPP1, ENPP2, ENPP3, ENTPD1, EP300, EPAS1, EPCAM, EPHA3, EPHB4, EPHX1, EPHX2, EPO, EPOR, EPX, ERBB2, ERBB4, ERCC2, ERCC4, ERCC6, ERCC8, ESR1, ESR2, ESRRA, ESRRG, ETFA, ETFDH, ETS1, ETV6, EXT1, EXT2, EXTL3, EYA1, EYA4, EZH2, EZR, F10, F11, F13A1, F2, F2R, F2RL1, F2RL3, F3, F5, F7, F8, F9, FAAH, FABP1, FABP2, FABP3, FABP4, FABP6, FADD, FADS1, FADS2, FAH, FANCA, FANCC, FANCM, FARS2, FAS, FASLG, FASN, FBL, FBLN5, FBN1, FBN2, FCER2, FCGR1A, FCGR3A, FDFT1, FGA, FGB, FGF10, FGF14, FGF19, FGF2, FGF23, FGF5, FGFR1, FGFR2, FGFR3, FGFR4, FGG, FGR, FH, FHIT, FHL1, FHL2, FKBP10, FKBP4, FKBP5, FLCN, FLG, FLI1, FLNA, FLNB, FLNC, FLOT1, FLRT3, FLT1, FLT3, FLT4, FMO3, FMO5, FMOD, FMR1, FN1, FOLH1, FOS, FOXA2, FOXC1, FOXC2, FOXM1, FOXO1, FOXO3, FOXO4, FOXP1, FOXP2, FOXP3, FREM1, FSHR, FST, FSTL1, FTH1, FTL, FTO, FUCA1, FURIN, FUS, FUT2, FXN, FXR1, FYN, FZD1, FZD3, FZD9, G6PC1, G6PC3, G6PD, GAA, GABBR1, GABRA1, GABRA2, GABRA5, GABRB3, GABRG3, GAD1, GAD2, GAL, GALC, GALNT2, GAP43, GAPDH, GAS6, GATA1, GATA2, GATA3, GATA4, GATA6, GATM, GBE1, GBF1, GC, GCDH, GCG, GCGR, GCH1, GCK, GCLC, GDF15, GDF2, GDNF, GFAP, GFPT1, GGCX, GGT1, GH1, GHR, GHRHR, GHRL, GHSR, GIPR, GJA1, GJA4, GJA5, GJA8, GJB1, GJB2, GJB6, GK, GLB1, GLDC, GLO1, GLP1R, GLRX, GLUD1, GLUL, GNA11, GNAI1, GNAI2, GNAI3, GNAL, GNAQ, GNAS, GNB1, GNB3, GNRH1, GNRHR, GOT1, GOT2, GP1BA, GP1BB, GP5, GP6, GP9, GPAM, GPC3, GPC4, GPD1, GPD1L, GPD2, GPHN, GPLD1, GPR35, GPT, GPT2, GPX1, GPX2, GPX3, GPX7, GRB10, GRB14, GREM1, GRIA1, GRIK1, GRIK2, GRIN1, GRIN2A, GRIN2B, GRIP1, GRK2, GRK3, GRM1, GRM5, GRM7, GRN, GRP, GSK3B, GSN, GSR, GSTA1, GSTM1, GSTM2, GSTO1, GSTP1, GUCY2C, GUSB, GYG1, GYPA, GYS1, GYS2, GZMB, H2AX, H6PD, HABP2, HADH, HADHA, HADHB, HAMP, HAND2, HARS1, HAS2, HAVCR1, HAVCR2, HBA1, HBB, HBEGF, HBG2, HCFC1, HDAC1, HDAC2, HDAC4, HDAC6, HDAC8, HDAC9, HELLS, HERC2, HFE, HGD, HGF, HGS, HIBCH, HIF1A, HIP1, HJV, HK1, HK2, HLA-A, HLA-B, HLA-C, HLA-DQA1, HLA-DQB1, HLA-DRA, HLA-DRB1, HLA-G, HLCS, HMGA1, HMGA2, HMGB1, HMGCL, HMGCR, HMGN1, HMOX1, HMOX2, HNF1A, HNF1B, HNF4A, HNMT, HNRNPA1, HNRNPA2B1, HNRNPC, HNRNPDL, HOMER1, HOXD13, HP, HPRT1, HPS1, HPSE, HPX, HRAS, HRG, HRH1, HRH2, HRH3, HS6ST1, HSD11B1, HSD11B2, HSD17B10, HSD17B4, HSD3B1, HSD3B2, HSF1, HSP90AA1, HSP90AB1, HSPA1A, HSPA1L, HSPA4, HSPA5, HSPA8, HSPA9, HSPB1, HSPD1, HSPG2, HTR1A, HTR1B, HTR2A, HTR2B, HTR2C, HTR3A, HTR4, HTR5A, HTRA1, HTT, HUWE1, HYAL1, HYOU1, ICAM1, ICOS, ID1, ID2, IDE, IDH1, IDH2, IDO1, IDS, IFNA2, IFNAR1, IFNB1, IFNG, IFNGR2, IFT122, IFT81, IGF1, IGF1R, IGF2, IGF2BP2, IGF2R, IGFBP1, IGFBP2, IGFBP3, IGFBP4, IGFBP5, IGFBP6, IGFBP7, IKBKB, IL10, IL10RA, IL10RB, IL11, IL12B, IL12RB1, IL13, IL15, IL16, IL17A, IL17RA, IL17RD, IL18, IL18BP, IL18R1, IL1A, IL1B, IL1R1, IL1RAP, IL1RN, IL2, IL22, IL2RA, IL2RB, IL2RG, IL3, IL33R, IL4, IL4R, IL5, IL5RA, IL6, IL6R, IL6ST, IL7, IL7R, IL9, ILK, INF2, INHA, INHBB, INPPL1, INS, INSR, INVS, IQCB1, IRAK1, IRAK4, IREB2, IRF1, IRF3, IRF4, IRF5, IRS1, IRS2, ISL1, ITGA1, ITGA2, ITGA2B, ITGA3, ITGA4, ITGA5, ITGA8, ITGAL, ITGAM, ITGAV, ITGAX, ITGB1, ITGB2, ITGB3, ITGB4, ITGB5, ITGB7, ITIH4, ITPR1, ITPR3, JAG1, JAK1, JAK2, JAK3, JMJD1C, JPH3, JUN, JUND, JUP, KAT2B, KAT5, KAT6B, KCNA2, KCNA3, KCND3, KCNE1, KCNE2, KCNH2, KCNJ1, KCNJ10, KCNJ11, KCNJ12, KCNJ15, KCNJ2, KCNJ3, KCNJ5, KCNJ8, KCNK3, KCNK9, KCNMA1, KCNN2, KCNN3, KCNN4, KCNQ1, KCNQ2, KCNQ4, KDM1A, KDM3B, KDM4A, KDM4C, KDM5C, KDM6B, KDR, KEAP1, KHK, KIF1A, KIF1B, KIF5A, KIF5B, KIRREL1, KIT, KITLG, KL, KLC1, KLF4, KLF5, KLHL3, KLK1, KLK3, KLKB1, KLRD1, KLRK1, KMT2A, KMT2C, KMT5B, KNG1, KPNA2, KPNB1, KRAS, KRIT1, KRT18, KRT19, KRT5, KRT8, KYNU, L1CAM, LAMA1, LAMA2, LAMA4, LAMB2, LAMC1, LAMP1, LARGE1, LARS2, LBP, LBR, LCAT, LCK, LCN2, LDB3, LDHA, LDLR, LEF1, LEP, LEPR, LGALS1, LGALS3, LGALS3BP, LGR5, LHCGR, LIF, LIFR, LIG3, LIMK1, LIMK2, LIPA, LIPC, LIPE, LIPF, LIPG, LMNA, LMNB1, LMNB2, LMX1B, LNPEP, LNX1, LOX, LOXL1, LPA, LPAR3, LPIN1, LPL, LRAT, LRP1, LRP2, LRP5, LRP6, LRP8, LRRK2, LTA, LTBP1, LTBP2, LTBP3, LTBP4, LTC4S, LTF, LYN, LZTR1, MADD, MAF, MAFB, MAGED1, MAGI2, MALT1, MAN1B1, MAN2A1, MAOA, MAOB, MAP1B, MAP2, MAP2K1, MAP2K2, MAP2K3, MAP2K4, MAP2K5, MAP2K6, MAP3K1, MAP3K3, MAP3K5, MAP3K7, MAP4K4, MAPK1, MAPK10, MAPK14, MAPK3, MAPK7, MAPK8, MAPK8IP1, MAPK9, MAPKAP1, MAPT, MARS1, MAT1A, MAT2A, MAX, MB, MBL2, MBP, MBTPS1, MC1R, MC2R, MC4R, MCAM, MCC, MCCC2, MCHR1, MDC1, MDH2, MDK, MDM2, MECOM, MECP2, MED12, MEF2A, MEF2C, MEFV, MEN1, MERTK, MET, METAP2, METTL3, MFAP5, MFN1, MFN2, MGAM, MGP, MGST1, MIB1, MIF, MIPEP, MKI67, MKS1, MLX, MLXIPL, MLYCD, MMAB, MME, MMP1, MMP12, MMP13, MMP14, MMP2, MMP3, MMP7, MMP8, MMP9, MMUT, MNX1, MOG, MPO, MPZ, MRE11, MRPS22, MSR1, MSTN, MSX2, MTA3, MTHFD1, MTHFR, MTNR1B, MTOR, MTR, MTRR, MTTP, MUC1, MVK, MX1, MYB, MYBPC3, MYC, MYD88, MYH11, MYH14, MYH6, MYH7, MYH9, MYL2, MYLK, MYO6, MYO7A, MYOC, MYOCD, MYOD1, MYOT, MYT1L, NAGA, NAGLU, NAGS, NAMPT, NARS2, NAT2, NBEA, NCAM1, NCF1, NCF2, NCOA1, NCOR2, NCSTN, NDE1, NDN, NDP, NDUFA8, NDUFAF1, NDUFS1, NDUFS2, NDUFS4, NEDD4, NEDD4L, NEFL, NES, NEU1, NEUROD1, NF1, NF2, NFATC1, NFATC2, NFE2L2, NFKB1, NFKBIA, NGF, NGFR, NID1, NIN, NKX2-1, NKX2-5, NLGN1, NLGN2, NLGN4X, NLRP1, NLRP12, NLRP3, NME1, NMT1, NNMT, NOD1, NOD2, NOG, NOS1, NOS2, NOS3, NOTCH1, NOTCH2, NOTCH3, NOTCH4, NOX1, NOX3, NOX4, NPC1, NPC1L1, NPC2, NPHP1, NPHP4, NPHS1, NPHS2, NPPA, NPPB, NPPC, NPR1, NPR2, NPR3, NPY, NPY1R, NPY2R, NPY5R, NQO1, NR0B1, NR1H2, NR1H3, NR1H4, NR1I2, NR1I3, NR2F2, NR3C1, NR3C2, NR4A1, NR4A2, NR5A1, NRAS, NRF1, NRG1, NRG3, NRP1, NRXN1, NSD1, NSUN2, NT5C2, NT5E, NTF3, NTF4, NTN1, NTRK1, NTRK2, NTS, NUCLEOLIN, NUDC, NUMA1, NUMB, OCA2, OFD1, OGDH, OGG1, OGT, OLR1, OPA1, OPCML, OPHN1, OPRD1, OPRK1, OPRM1, ORAI1, OSM, OSTF1, OTC, OXTR, P2RX3, P2RX7, P2RY1, P2RY11, P2RY12, P4HB, PAFAH1B1, PAH, PAK1, PANK2, PANX1, PAPPA, PAPSS1, PARK7, PARP1, PARP2, PAWR, PAX1, PAX2, PAX4, PAX5, PAX6, PAX8, PBX1, PC, PCBD1, PCCA, PCCB, PCK1, PCK2, PCNA, PCNT, PCSK1, PCSK2, PCSK5, PCSK9, PDCD1, PDCD1LG2, PDCD4, PDE10A, PDE11A, PDE2A, PDE3A, PDE3B, PDE4A, PDE4B, PDE4D, PDE5A, PDE8B, PDGFA, PDGFB, PDGFC, PDGFRA, PDGFRB, PDHA1, PDIA3, PDK4, PDP1, PDPK1, PDSS1, PDSS2, PDX1, PDYN, PDZK1, PEA15, PEBP1, PECAM1, PEPD, PER2, PEX1, PEX10, PEX6, PF4, PFKM, PGF, PGK1, PGM1, PGR, PHEX, PHOX2A, PHOX2B, PHYH, PI4KA, PIK3C2A, PIK3C3, PIK3CA, PIK3CB, PIK3CD, PIK3CG, PIK3R1, PIKFYVE, PINK1, PITX1, PITX2, PIWIL1, PKD1, PKD2, PKLR, PKM, PKP2, PLA2G10, PLA2G2A, PLA2G4A, PLA2G6, PLA2G7, PLAGL1, PLAT, PLAU, PLAUR, PLCB1, PLCB4, PLCG1, PLCG2, PLD2, PLEC, PLG, PLIN1, PLIN2, PLN, PLOD2, PLTP, PLXNA2, PLXND1, PML, PMM2, PNLIP, PNMT, PNP, PNPLA2, PNPLA3, PNPO, POLB, POLG, POLG2, POLK, POLR2A, POLR2E, POLR3A, POMC, POMGNT1, POMT2, PON1, PON2, PON3, POR, PORCN, POSTN, PPARA, PPARD, PPARG, PPARGC1A, PPBP, PPIG, PPM1A, PPOX, PPP1CA, PPP1R12A, PPP1R3A, PPP2CA, PPP2R2A, PPP2R2B, PPP3CA, PPP3CB, PPT1, PRCP, PRDM1, PRDM16, PRDX1, PRDX2, PRDX3, PRDX5, PRF1, PRKAA1, PRKAA2, PRKAB1, PRKACA, PRKACB, PRKACG, PRKAG2, PRKAR1A, PRKAR1B, PRKAR2A, PRKAR2B, PRKCA, PRKCB, PRKCD, PRKCE, PRKCH, PRKCI, PRKCQ, PRKCZ, PRKD1, PRKDC, PRKG1, PRKN, PRKRA, PRKX, PRL, PRLR, PRMT1, PRMT7, PRNP, PROC, PROCR, PRODH, PROK2, PROM1, PROS1, PRPF8, PRPS1, PRRT2, PRSS8, PSEN1, PSEN2, PSMA4, PSMA6, PSMB4, PSMB8, PSMC3, PSMD9, PSTPIP1, PTCH1, PTEN, PTF1A, PTGDS, PTGER2, PTGER3, PTGER4, PTGES, PTGIR, PTGIS, PTGS1, PTGS2, PTH, PTH1R, PTHLH, PTK2, PTK2B, PTK7, PTPA, PTPN1, PTPN11, PTPN2, PTPN22, PTPN3, PTPN6, PTPRC, PTPRD, PTPRF, PTPRJ, PTPRN, PTPRN2, PTPRU, PTS, PTX3, PVALB, PXDN, PYCARD, PYGM, PYY, QKI, RAC1, RAD50, RAD51, RAF1, RAG1, RAMP1, RAMP2, RAN, RAP1A, RARA, RARB, RARS2, RASA1, RASSF1, RB1, RBBP4, RBP3, RBP4, RBPJ, RBX1, RCAN1, RECK, RECQL, REL, RELA, RELN, REN, REST, RET, RETN, RFC1, RFC2, RFC4, RGS9, RHEB, RHO, RHOA, RIPK1, RIPK3, RNF216, ROBO2, ROCK1, ROR2, RORA, RPGR, RPGRIP1L, RPL5, RPS14, RPS27A, RPS6KB1, RPSA, RPTOR, RRM2B, RTN4, RUNX1, RUNX2, RXRA, RXRB, RYR1, RYR2, S100A8, S100A9, S100B, S1PR2, SAG, SAMHD1, SARS1, SCAP, SCARB1, SCARB2, SCD, SCGB1A1, SCN11A, SCN1A, SCN1B, SCN2A, SCN2B, SCN3A, SCN5A, SCN9A, SCNN1A, SCNN1B, SCNN1G, SCO2, SDC1, SDC4, SDCCAG8, SDHA, SDHB, SDHC, SDHD, SEC24D, SELE, SELL, SELP, SELPLG, SEMA3A, SEMA3F, SEMA4A, SERPINA1, SERPINA3, SERPINA5, SERPINA6, SERPINA7, SERPINB1, SERPINB2, SERPINC1, SERPIND1, SERPINE1, SERPINE2, SERPINF1, SERPINF2, SERPING1, SERPINH1, SETBP1, SETD2, SETDB1, SETX, SFTPA1, SFTPD, SGCD, SGCE, SGK1, SH2B3, SHANK2, SHANK3, SHBG, SHC1, SHH, SHMT1, SI, SIGMAR1, SIK2, SIRPA, SIRT1, SIRT3, SIRT6, SKI, SKIC2, SLC10A2, SLC11A2, SLC12A1, SLC12A2, SLC12A3, SLC12A4, SLC17A5, SLC17A7, SLC18A1, SLC18A2, SLC19A1, SLC19A2, SLC19A3, SLC1A3, SLC20A2, SLC22A1, SLC22A12, SLC22A3, SLC22A4, SLC22A5, SLC22A6, SLC22A7, SLC22A8, SLC25A11, SLC25A13, SLC25A19, SLC25A24, SLC25A4, SLC25A5, SLC26A4, SLC27A2, SLC27A4, SLC29A1, SLC29A3, SLC2A1, SLC2A10, SLC2A2, SLC2A3, SLC2A4, SLC2A9, SLC30A10, SLC30A8, SLC32A1, SLC34A1, SLC34A3, SLC37A4, SLC39A14, SLC39A8, SLC4A1, SLC4A4, SLC5A1, SLC5A2, SLC5A5, SLC5A6, SLC6A2, SLC6A3, SLC6A4, SLC6A6, SLC7A5, SLC7A7, SLC8A1, SLC9A1, SLC9A3, SLCO1B1, SLIT1, SLIT2, SLPI, SMAD1, SMAD2, SMAD3, SMAD4, SMAD5, SMAD6, SMAD9, SMARCA2, SMARCA4, SMARCA5, SMARCAL1, SMARCB1, SMARCC1, SMARCE1, SMO, SMPD1, SMURF1, SNAI1, SNAI2, SNAP23, SNAP25, SNAP29, SNCA, SNCAIP, SNRPN, SOAT1, SOAT2, SOCS1, SOCS2, SOCS3, SOD1, SOD2, SOD3, SORD, SORL1, SORT1, SOS1, SOST, SOX17, SOX2, SOX4, SOX9, SP1, SP3, SPARC, SPG7, SPHK2, SPINK1, SPINT2, SPP1, SPRY2, SPRY4, SPTAN1, SPTB, SQSTM1, SRC, SRD5A1, SRD5A3, SREBF1, SREBF2, SRF, SRGAP1, SRR, SRSF1, SST, SSTR2, SSTR5, ST3GAL4, STAG3, STAR, STAT1, STAT3, STAT4, STAT5A, STAT5B, STAT6, STC1, STEAP4, STING1, STK11, STS, STUB1, STX1A, SUCLA2, SUFU, SULT2A1, SURF1, SYK, SYN3, SYNE1, SYNGAP1, SYP, SYT1, TAC1, TAC3, TACR1, TACR3, TAF1, TAGLN, TAP2, TARDBP, TAT, TBC1D4, TBK1, TBP, TBX1, TBX18, TBX2, TBX20, TBX3, TBX4, TBX5, TBXAS1, TBXT, TCF12, TCF3, TCF4, TCF7, TCF7L2, TCN2, TCP1, TEAD1, TEK, TERF1, TERT, TET2, TF, TFAM, TFAP2A, TFAP2B, TFEB, TFPI, TFRC, TG, TGFA, TGFB1, TGFB2, TGFB3, TGFBI, TGFBR1, TGFBR2, TGFBR3, TGM2, TH, THBD, THBS1, THBS2, THPO, THY1, TIMM8A, TIMP1, TIMP2, TIMP3, TJP1, TJP2, TKT, TLE1, TLL1, TLN1, TLR1, TLR2, TLR3, TLR4, TLR5, TLR6, TLR7, TLR8, TLR9, TMEM43, TMEM67, TMPO, TMPRSS6, TNC, TNF, TNFAIP3, TNFRSF10A, TNFRSF10B, TNFRSF11A, TNFRSF11B, TNFRSF12A, TNFRSF13B, TNFRSF17, TNFRSF1A, TNFRSF1B, TNFRSF25, TNFRSF4, TNFRSF6B, TNFRSF9, TNFSF10, TNFSF11, TNFSF13B, TNFSF15, TNFSF4, TNKS, TNNT2, TNXB, TOLLIP, TOP1, TOP3A, TOR1A, TP53, TP63, TP73, TPH1, TPH2, TPI1, TPM1, TPO, TPP1, TRADD, TRAF1, TRAF2, TRAF3, TRAF6, TREX1, TRH, TRIB3, TRIM21, TRIM28, TRIM32, TRIM37, TRNT1, TRPC3, TRPC6, TRPM1, TRPM6, TRPM8, TRPS1, TRPV1, TRPV4, TSC1, TSC2, TSHB, TSHR, TSPO, TTBK2, TTC21B, TTN, TTR, TUBA1A, TUBA8, TUBB, TUBB2A, TUBB3, TUFM, TULP1, TWIST1, TWIST2, TWNK, TXN, TXNRD2, TYK2, TYMP, TYMS, TYR, U2AF1, UBA1, UBC, UBE2D3, UBE2I, UBE2L3, UBE3A, UCHL1, UCP1, UCP2, UCP3, UGT1A1, UGT1A4, UMOD, UQCRB, UQCRC1, UQCRC2, UQCRFS1, USF1, USP20, USP8, UTS2R, VAMP2, VARS1, VARS2, VASP, VAV1, VCAM1, VCL, VCP, VDAC1, VDAC2, VDR, VEGFA, VEGFB, VEGFC, VHL, VIM, VIP, VIPR1, VIPR2, VKORC1, VLDLR, VNN1, VPS13A, VPS33B, VPS35, VTN, VWF, WEE1, WFS1, WNK1, WNK3, WNK4, WNT2, WNT3, WNT3A, WNT9B, WRAP53, WRN, WT1, WWOX, WWP2, XBP1, XDH, XIAP, XPNPEP3, XPO1, XPR1, XRCC1, XYLT1, YAP1, YWHAB, YWHAG, YWHAQ, YWHAZ, YY1, ZAP70, ZEB1, ZEB2, ZIC3

Column: MCO2-6-e70506-s001.xlsx-Table_S13-Table_S13_Stroke_related_genes_AND_Diabetes_related_genes_AND_Hypertension_related_genes_AND_Obesity_related_genes_Disease_genes
Genes (17): BDKRB1, BDKRB2, KLK1, KLK10, KLK11, KLK12, KLK13, KLK14, KLK15, KLK2, KLK3, KLK4, KLK5, KLK6, KLK7, KLK8, KLK9
